Gene lists read by software from the paper's tables and supplementary files (Rummagene). Names were converted to human gene symbols, whatever the organism studied; row order is not kept.

Genes (6): CBX8 EGFR EIF3C FOXK2 HOXA7 KIF20A
Column: main.nxml--Targets
Caption: the fourth most prevalent cancer among women and poses a significant threat to lives (**Table 1**)  Functional characterization and expression of circular RNAs (circRNAs) in cervical cancer (CC)–EIF3CTFCP2 and YAP1Snail-2CBX8EGFRE-cadherinKIF20AHOXA7FOXK2

Paper: PMC10686810
